Paper: PMC11715245
Gene lists read by software from the paper's tables and supplementary files (Rummagene). Names were converted to human gene symbols, whatever the organism studied; row order is not kept.

Column: 12917_2024_Article_4444.nxml-Table_2-Gene
Genes (6): CASP3, CAT, GABPB1, GAPDH, GPX1, SOD1
